Source: Rummagene, which extracts columns of genes from supplementary tables. Genes are given as human symbols even where the study used another organism, and not in the table's order.

Genes (7): CD36, FFAR4, TAS1R1, TAS1R2, TAS1R3, TAS2R5, TAS2R8
Column: 41598_2020_68216_MOESM1_ESM.docx-1-Protein
Caption: bred C57BL/6J female mice were assigned to one of two diets (see Supplemental Table **1**)  Supplementary Information

Paper: PMC7391633
